Gene lists read by software from the paper's tables and supplementary files (Rummagene). Names were converted to human gene symbols, whatever the organism studied; row order is not kept.

Genes (38): HEATR3 ANKRD65 RGS14 NIT1 ERAP2 GPR35 OTUD3 DAP CCDC116 WFDC10B NOTCH4 PARK7 SLC22A4 POLR1H TAP2 ATP23 UBA7 SNX11 MAMSTR SEC16A MST1 CISD1 LIME1 GRM2 DYNLT5 ZFP57 LRRC56 CCDC88B NUCKS1 MAP1LC3A CD40 CNTFR DR1 ACSL6 MST1R IP6K2 NICN1 IHO1
Column: 12859_2022_4580_MOESM2_ESM.xlsx-Supplementary_Table_1-marginal-genenam
Caption: than zero were used to construct interaction networks in GeneMANIA, searched on 7th December **2**  Additional file 2. Table S2: Main effects from model

Genes (8): RGS14 SLC22A4 NICN1 OTUD3 NOTCH4 MAP1LC3A TAP2 NIT1
Column: 12859_2022_Article_4580.nxml--Gene_2
Caption: than zero were used to construct interaction networks in GeneMANIA, searched on 7th December 202**1**  Second-order gene–gene interactions and their respective posterior inclusion probabilities (PIP)NIT1TAP2NICN1OTUD3NOTCH4EIF2S2P3RGS14OIP5.AS1SLC22A4MAP1LC3A

Genes (40): HLA-DQB2 NIT1 MAP1LC3A CCDC116 POLR1H HEATR3 GRM2 SNX11 PARK7 IHO1 DAP SLC22A4 NUCKS1 TAP2 WFDC10B LRRC56 CNTFR ATP23 MST1R ERAP2 ACSL6 GPR35 CCDC88B ANKRD65 DYNLT5 DR1 IP6K2 MST1 RGS14 CISD1 UBA7 LIME1 CD40 HLA-B OTUD3 NICN1 MAMSTR NOTCH4 SEC16A ZFP57
Column: 12859_2022_4580_MOESM1_ESM.xlsx-Supp1_nSNPs_density_medianMI-gene
Caption: distance, and transitivity (see Additional file 3: Figure S2c). Red dots show top genes(PARK7, CCDC**1**)  Additional file 1. Table S1: Within gene network properties

Paper: PMC8805268
